Paper: PMC8111960
Source: Rummagene, which extracts columns of genes from supplementary tables. Genes are given as human symbols even where the study used another organism, and not in the table's order.

Column: NIHMS1689260-supplement-3.xlsx-leiomyoma_genes-A_Genes_with_higher_histone_modification_signal_in_leiomyoma
Genes (297): AARD, ACTA2, ACTG2, ADAMTS5, AMIGO2, ANO1, ANO4, ANTXR2, AP5Z1, ARHGAP6, ARPC5, ASB2, ASB5, ASPN, ATP1B1, ATP8B4, BAG2, BCHE, BCL11A, BCL2, BNC2, BTG1, CA12, CACNA1C, CALD1, CALU, CAPN6, CASQ2, CBX8, CCDC60, CCDC80, CCND1, CDC42EP3, CDH11, CDH3, CDH8, CDKN1A, CDON, CENPW, CHCHD7, CHRDL1, CHRM2, CLDN1, CLVS2, CNDP2, CNTROB, COL3A1, COL4A1, COL4A2, COL4A5, COL4A6, COL5A2, COL6A3, COLEC12, COPS8, CORO1C, CSRP1, CTNNB1, CTSK, CYP1B1, DCP1B, DCX, DDR2, DDX20, DENND2B, DES, DIPK2A, DMD, DTX3L, EFNB2, EHBP1, ENAH, EPDR1, ESR1, EYA4, FAM20A, FAM229B, FAS, FBXL15, FBXO30, FBXO32, FERMT2, FGF7, FGFR2, FILIP1, FN1, FNBP1, FREM1, FRMD6, FRY, FZD2, FZD7, GABRA2, GABRB1, GALNT17, GARNL3, GAS1, GATA6, GEM, GJC1, GLIPR1, GOLM1, GPC6, GPR107, GPR21, GPSM2, GPX8, GRIA2, GRPR, GUCY1A2, H2AC8, H3C6, HAND2, HHEX, HMGA2, HMGN5, HNMT, HOPX, HOXA10, HOXA11, HOXA13, HPGD, HTR1E, HTR2B, IER5, IFT80, INKA2, IRF2BP2, IRS1, ITM2C, ITPKB, KCNAB3, KCNG1, KCNMA1, KCNMB1, KIF5B, KLHL4, LBR, LHFPL2, LINGO2, LMO3, LMOD1, LRFN5, LRP12, LRRC2, LRRTM1, LRRTM2, LUZP2, LYPLAL1, MAP3K20, ME3, MEIS1, MEIS2, MEST, METTL24, MEX3B, MFAP5, MID1, MLLT10, MMP16, MRGPRF, MYH11, MYOCD, NCAM1, NDP, NKD1, NPY1R, NRP2, NTNG1, OGN, OLFML3, OSR1, PARP9, PBX1, PCDH20, PCP4, PDCD4, PDE3B, PDE4D, PDE8B, PDGFC, PDLIM5, PDP2, PGM2L1, PGR, PHGDH, PHLDB2, PIK3R1, PIK3R3, PLAG1, PLEKHA5, PLN, PNMA1, POPDC2, POSTN, PPARGC1A, PPP1R12A, PRDM1, PRDX6, PRKD1, PRKG1, PRL, PRLR, PROX1, PRR16, PRSS23, PRUNE2, PSD, PSMA3, PTBP2, PTEN, PTHLH, PTN, PTP4A1, PUM1, PWWP3B, RAB11FIP2, RAMP1, RAP1A, RBM24, RBPJ, RBPMS, RGL1, RGS4, RGS5, RICTOR, RIMKLB, RIN3, RNF103, RPRM, RSPO3, RSRC1, S1PR3, SALL1, SATB2, SAXO6, SCARA3, SEMA3C, SEMA5A, SERINC5, SERTM2, SFRP1, SFRP4, SGCD, SH3BGRL, SHOX2, SINHCAF, SIRAL2, SLC24A3, SLC26A7, SLC35D1, SLC38A1, SMC4, SNAI2, SNAP25, SNX19, SOCS2, SORBS1, SOX4, SPCS3, SPEG, SPIN1, SSX2IP, STK38L, SULF1, SVIL, SYNPO2, TACR2, TAGLN, TEAD1, TES, TEX15, TFAP2C, TGFB2, THRB, TIMM17A, TLR1, TMEM215, TNFRSF19, TNRC6B, TP53INP1, TPM1, TPM3, TRAPPC1, TRHDE, TRPS1, TSC22D1, TUBE1, UNC5D, VCAN, VSNL1, WEE1, WT1, ZDHHC14, ZEB1, ZFHX3, ZMAT3

Column: NIHMS1689260-supplement-3.xlsx-leiomyoma_genes-B_Genes_with_lower_histone_modification_signal_in_leiomyoma
Genes (316): AASS, ABCA8, ABL2, ACSL5, ACSS3, ADH1B, ADIRF, AHR, ALDH1A1, ALDH1A2, ANGPT2, ANXA1, ANXA2R, APBB2, APOLD1, ARAP2, ARHGAP10, ARHGDIB, ARID1B, ARSJ, ASAP1, B4GALT1, BCL2L1, BHLHE40, BST2, BTBD3, C1S, CADPS2, CALCOCO2, CALCRL, CALHM5, CAPN5, CARD6, CASP12, CAV2, CAVIN2, CBLB, CBX5, CCL2, CCNL1, CCRL2, CD34, CD40, CD93, CDK14, CDKN1B, CDKN2C, CDR2, CEBPD, CEP85L, CERS6, CFH, CFLAR, CITED2, CLEC1A, CNST, COBLL1, COL21A1, CP, CPEB2, CPED1, CPNE8, CRIM1, CRIP1, CRIP2, CUX1, CYP4B1, CYSTM1, CYYR1, DAB2, DAPK1, DCUN1D3, DDX59, DHRS3, DIAPH1, DLC1, DNAI4, DOCK9, DUSP6, DUSP7, EBF1, ECM1, EDNRB, EFEMP1, EFR3A, EHD4, EMCN, EMILIN2, EMP1, EPAS1, EPB41L4A, EPS15, ERG, ESAM, ESYT1, ETS1, FAM50B, FCHSD2, FGL2, FIGN, FNIP2, FOXO3, FOXP1, FZD4, GATA2, GBP4, GIMAP6, GJA1, GLIS3, GLUD1, GNG11, GPX3, GRK5, GSDME, GYPC, H1-2, HDAC7, HDGF, HEG1, HIVEP2, HLA-DOA, HLF, HOXA2, HOXA3, HOXA4, HOXA5, HOXA6, HOXA7, HOXB2, HOXB3, HOXB4, HOXB5, HOXC6, HOXD10, HOXD11, HOXD3, HOXD4, HOXD8, HOXD9, HRCT1, ID3, IL15, IL6, IL6R, IL6ST, INMT, INPP4B, ITGA6, ITM2B, JAG1, JCAD, KDR, KIAA0040, KLF4, KLF7, LDB2, LGALS3, LONRF1, LPAR6, LRRC70, LYRM1, LYSMD2, MAF, MAFK, MAML2, MAP3K8, MECOM, MEDAG, MEOX2, MFSD6, MGAT4A, MIER1, MMRN2, MRPL24, MTUS1, MYCT1, MYL12A, MYL12B, MYO1D, NDRG1, NEDD9, NEGR1, NFATC3, NFIA, NFIB, NFKBIA, NIPAL2, NOSTRIN, NR2F2, NR3C1, NRG2, NRN1, NUAK1, OTUD4, PALMD, PBX3, PCDH18, PDE4DIP, PDK4, PDLIM1, PFDN1, PHF20, PI4KA, PICALM, PLAAT4, PLEKHG2, PLEKHO2, PLPP6, PLXNA2, PLXND1, PPARG, PPP3CC, PRRX1, PTPN14, PTPRB, PTPRM, PUM3, PXDC1, PXN, QKI, RAB8B, RASAL2, RASSF9, RBM43, RBMS2, RBMS3, RBP1, RGCC, RHOBTB3, RND3, RNF144B, RNF145, ROCK1, RPL37, RPL41, RUNX1T1, S100A14, S100A16, SAMD9L, SASH1, SAV1, SEC14L1, SERPINB6, SERTM1, SGIP1, SH3BP4, SH3D19, SHLD2, SIK2, SIK3, SLC19A2, SLC25A18, SLC2A3, SLC43A3, SLFN11, SMAD1, SMAD7, SMARCA2, SMURF1, SNAP29, SNCG, SOX13, SPATA6L, SPRY1, SPRYD3, SPTBN1, SQOR, SRGN, SSBP2, SSR3, STAMBPL1, STIM2, STING1, STXBP5, TAGLN2, TBC1D2B, TBK1, TBX3, TCF4, TCIM, TEDC1, TFB2M, TFPI, TGFBR2, THBD, TLR4, TM4SF1, TM4SF18, TMEM204, TMTC1, TNFSF10, TNXB, TRAF1, TRIB1, TRPV2, TSPAN5, UACA, UGP2, USP2, USP6NL, VAMP5, VAMP8, VSIG2, VSIR, YBX3, YWHAH, ZBTB18, ZC3H10, ZC3H12A, ZEB2, ZFP36, ZFPM2, ZMYND8, ZNF366, ZNF521, ZNF608

Column: NIHMS1689260-supplement-3.xlsx-leiomyoma_genes-C_Genes_with_higher_histone_modification_signal_and_upregulated_in_leiomyoma
Genes (136): AARD, ANO1, ASB2, ASB5, ATP8B4, BCL11A, CA12, CACNA1C, CAPN6, CBX8, CCDC60, CCND1, CDH11, CDH3, CDH8, CDKN1A, CENPW, CHRDL1, CHRM2, CLVS2, CNTROB, COL3A1, COL4A1, COL4A2, COL4A5, COL4A6, COL5A2, COL6A3, COLEC12, CTNNB1, CYP1B1, DCX, DENND2B, EFNB2, EYA4, FAM20A, FAM229B, FAS, FGF7, FN1, FRMD6, FZD2, FZD7, GABRA2, GABRB1, GALNT17, GARNL3, GATA6, GOLM1, GPSM2, GRIA2, GRPR, HMGA2, HOPX, HOXA10, HOXA13, HTR1E, INKA2, IRS1, ITM2C, KCNAB3, KCNG1, KCNMA1, LBR, LHFPL2, LRFN5, LRP12, LRRC2, LRRTM1, LUZP2, ME3, MEST, MEX3B, MMP16, MYOCD, NCAM1, NDP, NKD1, NTNG1, OSR1, PCP4, PDE3B, PDE8B, PDGFC, PDP2, PGM2L1, PHGDH, PHLDB2, PLAG1, POPDC2, PPARGC1A, PRDX6, PRKD1, PRL, PRR16, PSD, PTHLH, PWWP3B, RBM24, RGS4, RIN3, RPRM, S1PR3, SALL1, SATB2, SCARA3, SEMA5A, SERINC5, SERTM2, SFRP1, SFRP4, SHOX2, SINHCAF, SIRAL2, SLC24A3, SLC26A7, SMC4, SNAI2, SOX4, SPCS3, SPEG, SULF1, TACR2, TEAD1, TFAP2C, TGFB2, TMEM215, TP53INP1, TRHDE, TRPS1, TUBE1, UNC5D, VCAN, VSNL1, ZFHX3, ZMAT3

Column: NIHMS1689260-supplement-3.xlsx-leiomyoma_genes-D_Genes_with_lower_histone_modification_signal_and_downregulated_in_leiomyoma
Genes (208): ABCA8, ACSL5, ACSS3, ADH1B, ADIRF, AHR, ALDH1A1, ALDH1A2, ANXA1, ANXA2R, APOLD1, ARAP2, ARHGAP10, ARSJ, ASAP1, BST2, BTBD3, C1S, CADPS2, CALCOCO2, CALCRL, CALHM5, CARD6, CASP12, CAV2, CAVIN2, CCL2, CCRL2, CD34, CD40, CD93, CDKN1B, CEBPD, CERS6, CFH, CFLAR, CITED2, CLEC1A, CNST, COBLL1, CP, CPEB2, CPED1, CPNE8, CRIM1, CRIP1, CUX1, CYP4B1, CYSTM1, CYYR1, DAB2, DAPK1, DCUN1D3, DHRS3, DLC1, DOCK9, DUSP6, EBF1, ECM1, EDNRB, EFEMP1, EHD4, EMCN, EMILIN2, EMP1, EPAS1, EPB41L4A, ERG, ESAM, ETS1, FGL2, FIGN, FNIP2, FOXP1, FZD4, GATA2, GBP4, GIMAP6, GJA1, GNG11, GPX3, GRK5, GSDME, GYPC, HEG1, HIVEP2, HLF, HOXA2, HOXA5, HOXA6, HOXA7, HOXB2, HOXB3, HOXB4, HOXB5, HOXC6, HOXD3, HRCT1, ID3, IL15, IL6, IL6R, IL6ST, INMT, INPP4B, ITGA6, ITM2B, JAG1, KDR, KIAA0040, KLF4, KLF7, LDB2, LGALS3, LONRF1, LPAR6, LRRC70, LYSMD2, MAFK, MAML2, MAP3K8, MECOM, MEDAG, MEOX2, MFSD6, MGAT4A, MMRN2, MTUS1, MYCT1, MYL12A, MYO1D, NDRG1, NEDD9, NEGR1, NFIB, NFKBIA, NIPAL2, NOSTRIN, NR2F2, NR3C1, NRN1, NUAK1, PALMD, PDE4DIP, PDK4, PDLIM1, PLXNA2, PPARG, PTPN14, PTPRB, PTPRM, PXDC1, RAB8B, RASAL2, RASSF9, RBMS3, RBP1, RGCC, RND3, RNF144B, ROCK1, RUNX1T1, S100A14, SAMD9L, SASH1, SEC14L1, SERTM1, SGIP1, SH3BP4, SH3D19, SLC19A2, SLC25A18, SLC2A3, SLFN11, SMAD7, SNCG, SOX13, SPATA6L, SPRY1, SPTBN1, SQOR, SRGN, STAMBPL1, STING1, STXBP5, TCF4, TCIM, TFPI, TGFBR2, THBD, TLR4, TM4SF1, TMEM204, TMTC1, TNFSF10, TNXB, TRIB1, TRPV2, TSPAN5, UGP2, USP2, VAMP5, VSIG2, VSIR, ZC3H12A, ZFP36, ZFPM2, ZNF366

Column: NIHMS1689260-supplement-3.xlsx-MED12_subgroup_genes-A_Genes_with_higher_histone_modification_signal_in_MED12-mutant_leiomyoma
Genes (296): ACTC1, ACTN4, ADAM11, ADAMTS12, ADAMTS4, ADPRH, AGER, AGPAT1, AHR, AMIGO2, ARHGAP1, ARHGEF26, ARMC9, ASB5, ASPN, ATP8B1, AVPR1A, BCL6B, BHLHE40, BICD1, BICDL2, C1orf198, C8orf58, CACNA1C, CALD1, CALHM5, CALU, CASQ2, CAVIN3, CBX8, CCBE1, CCN1, CCN2, CCN4, CD109, CD200, CDC42EP3, CDCA7L, CDH11, CDK8, CDKN2B, CDO1, CGAS, CHD3, CHST15, CLEC2B, CLSTN3, COL12A1, COL1A1, COL1A2, COL3A1, COL4A1, COL4A2, COL6A3, COPS8, CRABP2, CSRP2, CTSK, CUL9, CYP2U1, DACT2, DAPP1, DCUN1D3, DDX20, DLC1, DNAJB5, DNAJC12, DPCD, DUSP6, EDIL3, EFNB2, ENAH, EP400, EPHA2, EPHA3, ETV6, EXTL1, F2R, F2RL2, FAM50B, FAS, FAT1, FBXO16, FCHO2, FLRT2, FMOD, FN1, FYN, FZD1, FZD10, FZD3, FZD7, GALNT17, GARNL3, GASK1B, GATA6, GJA1, GJC1, GLB1L2, GLB1L3, GLIS1, GNA14, GPC6, GPR107, GPR137B, GPR21, GPR85, GREM2, GRIA2, GUCY1A1, GUCY1A2, H2BC11, HAAO, HADH, HAPLN2, HCFC1R1, HDAC7, HEY2, HIC1, HMCN1, HMG20A, HOPX, HOXC11, HSPA2, HTR2B, ID4, IDH2, IFFO2, IFT80, IGFBP7, INHBA, INKA2, IRF2BP2, IRF8, ITGA1, ITGA5, ITGA9, ITGB1, IVNS1ABP, JAM3, KCNC3, KCNMB2, KERA, KIF5B, KLF6, LAMA2, LAMP5, LATS2, LBR, LMO3, LOX, LPAR1, LRP12, LRRC2, LRRTM1, LSM11, LUM, LYPD3, LYRM1, MACF1, MACROD2, MARCKS, MBNL1, MCAM, ME3, MEDAG, METTL21C, MFAP5, MICAL2, MLLT10, MMP16, MOXD1, MRPS10, MSC, MSX2, MT1E, MT1M, MTO1, MYL11, MYL12A, MYL12B, MYO1E, MYOM1, MYOZ2, NBN, NCALD, NDUFS2, NEK6, NEXN, NID1, NNMT, NPAS2, NPY1R, NTNG1, NXPH3, OGN, OLFML1, OSGIN2, PAK1, PALMD, PAWR, PCP4, PDE3A, PDE5A, PDGFC, PDLIM3, PDLIM7, PEAK1, PELO, PID1, PKNOX2, PLA1A, PLCL1, PLPP1, PNMA1, POLL, POLR1G, POPDC2, POSTN, PPP1R13L, PPP1R36, PRSS23, PTCHD1, PTN, PWWP3B, PYGB, RAP1A, RASAL2, RASGRF2, RASL11B, RBP5, RGS4, RGS5, RIMKLB, RIN3, RND3, RUNDC1, S1PR3, SEL1L2, SEPTIN11, SFRP1, SGIP1, SH3D19, SHC3, SHF, SLC17A5, SLC24A3, SLC26A7, SLC2A3, SLC35D1, SMAD7, SMC4, SMOC2, SPCS3, SPON1, SPSB1, SRF, ST6GAL2, SUDS3, SULF1, SULT1C4, SYNM, TACR2, TAGLN, TAOK3, TBC1D10B, TBX2, TCF21, TCF4, TCIM, TDO2, TENT5B, TES, TFAP2C, TGFBR1, THBS1, THOC6, TNC, TNFAIP3, TNFRSF12A, TRIB2, TRPC6, TSC22D1, TUBA1A, URB1, VCAN, WDR86, WFDC1, XYLT1, ZEB1, ZFHX3, ZMYND8, ZNF106, ZNF408, ZNF48, ZRANB1

Column: NIHMS1689260-supplement-3.xlsx-MED12_subgroup_genes-B_Genes_with_higher_histone_modification_signal_in_MED12-wild-type_leiomyoma
Genes (320): ABCA8, ABCC10, ABCC9, ABI3BP, ACADS, ACSS3, ADAMTS6, ADAMTSL1, ADRA1A, AKAP1, ALDH1A2, AMBRA1, AMPD2, AMY2B, ANGPTL1, ANKRD35, APOL6, APOLD1, AR, ARHGEF6, ARID1B, ARL6IP5, ARPC5, ARRDC3, ASPA, ASPH, ATF3, ATP1A1, ATP1B1, ATP8B4, ATRNL1, BAZ2B, BCHE, BCL11A, BCL2, BCL6, BNC2, BTG1, C1orf21, C2orf15, CAB39L, CALCOCO2, CAMK2D, CAVIN2, CBFB, CCKBR, CCND3, CDK1, CDK17, CDK6, CDKN1B, CDKN2C, CDON, CENPW, CGNL1, CHCHD7, CHD2, CLDN15, COL3A1, CP, CREB3L2, CUX1, CYLD, DDR1, DIPK2A, DNAJC21, DPYD, DUSP2, DUSP5, DYRK3, EML4, EMX2, ENPP2, ERN1, ESR1, EYA4, FAM114A1, FAM13C, FBXL14, FEM1C, FGF7, FGFR2, FGL2, FILIP1, FIS1, FKBP5, FLRT3, FOXO3, FOXP1, FOXP2, GATA2, GBP2, GLI3, GLS, GLUL, GNAQ, GNG11, GNG12, GOLIM4, GPR146, GPR20, GPR22, GRK5, H1-2, HAND2, HGF, HLF, HMGA2, HMGN5, HOXA10, HOXA11, HOXA7, HOXA9, HOXD10, HOXD11, HOXD3, HOXD4, HOXD8, HOXD9, IFIH1, IGF2BP2, IGFBP3, IKZF4, IMPG2, INO80D, IPO4, IRF6, IRS1, ISOC1, ITGA8, ITM2B, JAG1, KAT6B, KCNJ12, KCTD3, KIAA1958, KITLG, KLF2, KMT2E, KYNU, LAMA4, LDB2, LDHD, LGI2, LIPT1, LONRF2, LPAR6, LRCH1, LRFN5, LRIG1, LRIG3, LRRC17, LRRK2, MAF, MAN1A2, MAP3K14, MAP3K20, MAP4K4, MAPK10, MAPKAPK2, MAX, MEIS1, MEIS2, MGST2, MSTN, MXD1, MYOCD, NAALAD2, NACA, NDUFV2, NEU1, NFIX, NFKBIZ, NGF, NIPBL, NMI, NR2F2, NRIP1, NRP1, NXPE3, OSR1, OSR2, OTUD4, PAPPA, PBX1, PCDH18, PCDH7, PCF11, PDE7B, PDK4, PDLIM5, PELI1, PEX13, PHF21A, PHLPP1, PI15, PIK3C2G, PIM1, PLAG1, PLD1, PLN, PLOD2, PML, POLR2M, PPM1K, PPP1R17, PPP3R1, PRICKLE2, PRR16, PRRX1, PRTG, PRUNE2, PSMB2, PTEN, PTGER3, PTGFR, PTP4A1, PUS10, QKI, RAB11FIP2, RANBP3L, RARB, RBM24, RBM43, RBMS3, REC8, REEP3, RGL1, RGS13, RGS2, RICTOR, RIOX2, RNF144B, RNF145, RNF150, ROR2, RPS12, RSPO3, SALL1, SAMD13, SAMD9L, SATB2, SCAI, SDC2, SELENOP, SEMA3C, SENP6, SEPSECS, SERTAD2, SERTM1, SESN3, SETD7, SETMAR, SH3BGRL, SH3BP5, SIK2, SINHCAF, SLC30A1, SLC39A8, SLC40A1, SLC44A4, SLC8A1, SLC9A9, SLF2, SMARCA2, SNAP25, SNRK, SNX19, SOBP, SORBS3, SOS1, SPARCL1, SRGAP3, SRL, STAG1, STOML1, STXBP5, SYNPO2, TACC2, TAF8, TBK1, TBX3, TEAD1, TENT5A, TET2, TFDP2, TLR6, TMC1, TMEM8B, TMOD1, TNFRSF21, TRA2B, TRAK1, TRPS1, TSGA10, TSHZ1, TSPAN14, TULP4, TWIST1, TXLNB, TXNIP, UBA3, UBL3, UNC119B, USF1, USP47, USPL1, UTRN, VGLL4, WEE1, WHRN, WNT5A, WT1, ZFAND5, ZFPM2, ZNF154, ZNF503, ZNF516, ZNF608, ZNF671

Column: NIHMS1689260-supplement-3.xlsx-MED12_subgroup_genes-C_Genes_with_higher_histone_modification_signal_and_upregulated_in_MED12-mutant_leiomyoma
Genes (126): ACTC1, ADAM11, ADAMTS12, AMIGO2, ARHGAP1, ARHGEF26, ASB5, ASPN, CACNA1C, CALU, CASQ2, CBX8, CDC42EP3, CDCA7L, CDH11, CDO1, CHD3, CHST15, COL12A1, COL1A1, COL1A2, COL3A1, COL4A1, COL4A2, COL6A3, CRABP2, DACT2, DNAJC12, EFNB2, ENAH, ETV6, EXTL1, F2R, F2RL2, FAS, FBXO16, FLRT2, FMOD, FN1, FYN, FZD1, FZD10, FZD3, FZD7, GALNT17, GARNL3, GASK1B, GATA6, GJC1, GLB1L3, GLIS1, GPR21, GPR85, GRIA2, HAAO, HADH, HAPLN2, HEY2, HIC1, HMCN1, HOPX, HTR2B, IDH2, IFFO2, INKA2, ITGA5, ITGA9, KERA, LAMP5, LBR, LRP12, LRRC2, LRRTM1, ME3, MFAP5, MMP16, MSC, MYL11, NCALD, NID1, NPAS2, NTNG1, NXPH3, OGN, PCP4, PDGFC, PDLIM7, PELO, POLR1G, POPDC2, POSTN, PRSS23, PTCHD1, PTN, PWWP3B, RASL11B, RGS4, RIN3, RUNDC1, S1PR3, SFRP1, SHC3, SLC24A3, SLC26A7, SLC35D1, SMOC2, SPCS3, SPSB1, ST6GAL2, SULF1, TACR2, TAOK3, TBC1D10B, TBX2, TDO2, TES, TFAP2C, TNC, TRIB2, TRPC6, VCAN, WDR86, WFDC1, XYLT1, ZFHX3, ZNF48

Column: NIHMS1689260-supplement-3.xlsx-MED12_subgroup_genes-D_Genes_with_higher_histone_modification_signal_and_upregulated_in_MED12-wild-type_leiomyoma
Genes (29): AMPD2, AR, ATP8B4, BCL11A, CDK6, CENPW, COL3A1, GBP2, GPR20, HOXD11, ISOC1, KCNJ12, KCTD3, MAP3K14, MAP4K4, MXD1, MYOCD, NAALAD2, OSR1, PIK3C2G, PLAG1, PRR16, RBM24, SATB2, SLC39A8, TNFRSF21, TRPS1, TSGA10, ZNF503
